Paper: PMC12597806
Gene lists read by software from the paper's tables and supplementary files (Rummagene). Names were converted to human gene symbols, whatever the organism studied; row order is not kept.

Column: Table5.xlsx-Sheet1-Unnamed_1
Genes (213): ABLIM1 ACP3 ACSL6 ADAM22 ADARB2 ADGRG3 AGO1 AHSP ALK ANKRD9 ARHGAP25 ARHGAP45 ATP8B2 AXIN1 BACH2 BCAS1 BCL11A BCL2 BNC2 BOC BTBD18 C1orf162 C5AR2 CACNA1A CACNA1B CACNB4 CALD1 CAMKMT CARD11 CARD8 CCDC141 CDC42BPB CDH1 CDH26 CDH4 CDHR2 CDK6 CDKAL1 CEP250 CFAP61 CHCHD6 CHSY1 CINP CNBD2 COPA CPT1A CRYGS CSTPP1 CTHRC1 CYP1A1 DAO DGKB DIP2A DIP2C DLGAP4 DRC5 DYRK4 E2F5 ELAVL4 EML2 ENOX1 ERMP1 EYS F13A1 FAM53B FBXO32 FCGBP FGD2 FHIT FOXRED2 FRMD4A GABRG3 GALNT10 GBA3 GFRA2 GIMAP5 GLDC GLG1 GNA11 GPN3 GPR176 GREM2 GRIK2 GSE1 HDAC4 HDAC9 HDGFL3 HECW1 HLA-DQA2 HTR7 IL1RN ITGA4 ITGB1BP1 ITSN1 KANSL1 KANSL1L KCNJ15 KIAA0319L KLHL6 KLK12 KSR1 LAMB1 LEP LRP8 LRRN2 LYAR MAP4K1 MARK3 MEDAG MKLN1 MNAT1 MPHOSPH9 MTHFD1L MTURN MUC6 MYH4 MYO1G NCAM1 NCAM2 NEDD4L NLRC4 NLRX1 NSUN2 NTM NUPR1 NWD1 OR2G3 OR2M2 OR8D2 P3H2 PABPC4 PACSIN2 PARD3B PAX5 PBX1 PC PCTP PDE8A PEAK1 PHLPP1 PLD1 PLEK PLEK2 PLOD2 POU2F2 POU2F3 PPFIA1 PRKAR2B PRTN3 PTDSS2 PTPN14 PTPRR RAB20 RAB2A RAB3C RAD21 RCL1 RECQL5 RIPOR2 RNASE1 RNF145 ROBO1 RREB1 RUNX1T1 SAMSN1 SCARB1 SCN1A SCN9A SCP2D1 SDK2 SHANK3 SIRPD SLA SLAIN1 SLC1A2 SLC25A20 SLC4A5 SLC6A19 SMYD4 SORL1 SPI1 SPMIP3 SRSF1 ST3GAL5 STAU2 STK3 SULF2 SULT1C2 SYBU TAOK3 TCF4 TGM2 TIAM1 TOX2 TRAM2 TRAPPC14 TRIB1 TRIM15 TRIO TSHZ3 TSNARE1 TTC28 TTLL9 USP3 UST VAC14 VMP1 WAC WIPF1 ZDHHC14 ZFPM1 ZNF423 ZNF710

Column: Table6.xlsx-Sheet1-Unnamed_1
Genes (65): ACP3 ADGRG3 AGO1 AHSP ANKRD9 ARHGAP45 BACH2 BOC BTBD18 C1orf162 C5AR2 CALD1 CARD11 CARD8 CDHR2 CFAP61 CYP1A1 DAO DLGAP4 DRC5 DYRK4 E2F5 F13A1 FBXO32 GBA3 GIMAP5 GREM2 GSE1 HDAC4 IL1RN KCNJ15 KLHL6 KLK12 KSR1 LEP LRRN2 LYAR MEDAG MPHOSPH9 MUC6 MYH4 NLRC4 NUPR1 NWD1 OR2G3 OR2M2 OR8D2 PC RAD21 RCL1 RNASE1 RNF145 ROBO1 SCN1A SCN9A SCP2D1 SLC25A20 SLC6A19 SPI1 SPMIP3 SULT1C2 SYBU TRIM15 ZNF423 ZNF710

Column: Table7.xlsx-Sheet1-Unnamed_1
Genes (8): ADGRG3 BACH2 CYP1A1 DAO DYRK4 MPHOSPH9 NUPR1 NWD1
